Paper: PMC3548788
Gene lists read by software from the paper's tables and supplementary files (Rummagene). Names were converted to human gene symbols, whatever the organism studied; row order is not kept.

Column: pone.0054391.s007.docx-0-DUOX1
Caption: to GAPDH using SYBR Green PCR Supermix (BioRad) and the following with appropriate primers (**Table S2**)  qPCR primer sequences used in this study. (DOCX)  Click here for additional data file
Genes (7): DUOX2, GAPDH, MMP9, P2RY1, P2RY2, P2RY4, P2RY6
